Paper: PMC10808294
Source: Rummagene, which extracts columns of genes from supplementary tables. Genes are given as human symbols even where the study used another organism, and not in the table's order.

Column: Table_2.xlsx-Sheet1-Symbol
Genes (1408): A1BG ABCA1 ABCC3 ABCD1 ABHD12B ABL2 ACAT1 ACE ACHE ACKR1 ACP5 ACSL5 ACTG2 ACTN1 ACVRL1 ADA ADA2 ADAM12 ADAM17 ADAM19 ADAM28 ADAM8 ADAM9 ADAMDEC1 ADAMTS2 ADAMTS4 ADAMTS5 ADAMTS6 ADAMTSL1 ADAMTSL4 ADAP2 ADGRE1 ADGRE2 ADGRE3 ADGRG2 ADGRG3 ADGRL3 ADH7 ADM ADORA3 ADRB2 AEBP1 AGT AIM2 AJAP1 AK5 AKNA AKR1C2 AKT1S1 ALDH1A1 ALDH3A1 ALOX5AP ALPK2 AMTN AMZ1 ANGPTL4 ANGPTL5 ANKK1 ANKRD1 ANKRD24 ANKRD65 ANPEP ANXA3 ANXA8 AOAH AOC1 AP4M1 APOBEC3D APOBR APOC1 APOE AQP1 AQP9 ARAP3 ARHGAP15 ARHGAP4 ARHGAP9 ARHGEF3 ARID3A ARL11 ARL6 ARMH1 ARPC1B ARRB2 ARRDC1 ARSJ ART5 ARV1 ASGR2 ASIC1 ASIP ASPHD1 ATF5 ATP10A ATP2A3 ATP5MK ATP8B3 ATP8B4 AXIN2 B3GNT7 BANK1 BASP1 BATF BAX BCAT1 BCL2 BCL2A1 BCL2L13 BEND5 BEX2 BFSP1 BGN BHLHE41 BIN2 BIRC3 BLM BMAL2 BMP2 BRSK1 BRSK2 BST2 BTBD10 BTK C10orf105 C16orf54 C17orf114 C1QA C1QB C1QBP C1QC C1QTNF1 C1QTNF6 C1QTNF7 C1orf105 C1orf162 C1orf53 C21orf58 C2orf15 C3 C3AR1 C5AR1 C5AR2 C6orf62 CA2 CA3 CA6 CABP1 CACNA1G CACNA2D3 CACNG4 CADM3 CALHM6 CALML6 CALR CAMK2N2 CAPN14 CARD16 CASP14 CASR CASS4 CBLN3 CBX7 CCDC102B CCDC142 CCDC170 CCDC18 CCDC188 CCDC200 CCDC22 CCDC69 CCDC71L CCDC80 CCDC88B CCDC88C CCL13 CCL20 CCL22 CCL7 CCN4 CCN5 CCND2 CCNF CCNJL CCR1 CCR4 CCR7 CCRL2 CD14 CD163 CD164L2 CD180 CD1A CD1D CD2 CD209 CD22 CD226 CD244 CD274 CD300A CD300C CD300E CD300LB CD300LF CD33 CD34 CD38 CD3D CD3E CD3G CD4 CD48 CD5 CD52 CD53 CD6 CD69 CD7 CD74 CD79A CD79B CD84 CD86 CD8A CD93 CD96 CDA CDH2 CDH5 CDH6 CDK5RAP3 CEACAM19 CELF4 CENPC CERCAM CFAP69 CH25H CHAC1 CHAC2 CHCHD4 CHD5 CHI3L1 CHI3L2 CHIC1 CHIT1 CHMP5 CHP2 CHST1 CIART CIITA CIMAP1B CIROZ CLC CLCA4 CLCN2 CLDN14 CLDN16 CLDN3 CLDND2 CLEC10A CLEC17A CLEC4A CLEC4D CLEC4E CLEC5A CLIC6 CLMP CMKLR1 CMTM3 CNN1 CNR1 CNTN1 CNTN2 CNTN4 CNTNAP1 COG2 COL10A1 COL11A1 COL14A1 COL15A1 COL1A1 COL22A1 COL27A1 COL28A1 COL3A1 COL4A1 COL4A2 COL5A1 COL9A2 COLEC10 COLGALT1 COLGALT2 CORO6 CP CPA6 CPAMD8 CPE CPNE5 CPXM1 CR1 CRABP1 CRABP2 CREB5 CRISPLD2 CRLF1 CRTAC1 CRYBB3 CSF1 CSF1R CSF2RB CSF3 CSF3R CSMD1 CSPG4 CSRP2 CST6 CST7 CTF1 CTH CTHRC1 CTSA CTSH CTSV CTSZ CTXN1 CWH43 CXCL1 CXCL10 CXCL12 CXCL13 CXCL17 CXCL2 CXCL3 CXCL5 CXCL6 CXCL8 CXCL9 CXCR1 CXCR2 CXCR3 CXCR4 CYBA CYBB CYBRD1 CYP19A1 CYP1B1 CYP26A1 CYP2U1 CYP4F3 CYS1 CYTH4 CYTIP CYTL1 DAPL1 DCAF1 DCBLD1 DCDC1 DCHS1 DCSTAMP DCT DDX60L DENND1C DENND3 DEPP1 DGAT2 DGKB DHRS7 DHX36 DKK2 DLEU7 DLGAP3 DLX3 DMKN DNAH5 DNAJC2 DNAJC6 DNAJC7 DNASE1L1 DOCK2 DOCK8 DOK2 DOK3 DOP1A DPP4 DPYSL4 DRAM1 DRC11 DTNA DUSP2 DUSP4 E2F3 E2F8 EBF1 EBI3 ECRG4 EEF1A2 EFCC1 EFHD1 EFNB2 EGF EGFL6 EGFL7 EGR3 EHD2 EIF4EBP1 ELMO1 ELN EMILIN2 ENG ENO2 EOMES EPB41L3 EPB41L4B EPHB2 EPHX1 EPHX3 EPSTI1 ERAL1 ERBB2 ERICH5 ERMN ERO1A ESM1 ETNPPL EVI2A EVI2B EXOC3L2 EXOC3L4 F2RL2 FA2H FABP3 FAM124A FAM131B FAM78A FBLN1 FBN1 FBP1 FBXL16 FCER1G FCGR2A FCGR2B FCGR3A FCGR3B FCMR FCN1 FERMT3 FES FFAR2 FGD2 FGD3 FGD5 FGF10 FGFR2 FGL2 FGR FHAD1 FIBCD1 FKBP11 FKBP8 FLNA FLNC FLT3LG FLVCR2 FMC1 FMNL1 FMNL3 FMO2 FN1 FNDC1 FOLR2 FOSL1 FOXC2 FOXL1 FOXP2 FOXQ1 FPGT-TNNI3K FPR1 FPR2 FPR3 FREM1 FSCN1 FSD1 FSIP1 FST FSTL3 FUOM FUT6 FUT7 FXYD3 FXYD6 FYB1 FYN FZD10 FZD8 G0S2 GAB3 GABPA GABRA4 GABRE GAL3ST1 GALK1 GALNT15 GALNT17 GATA3 GBP1 GBP2 GBP4 GBP5 GBP6 GCH1 GCNT1 GDA GDF5 GDPD2 GFPT2 GFRAL GIMAP1 GIMAP6 GIMAP7 GIMAP8 GJB6 GJC1 GK GLIPR1 GLIPR2 GLT1D1 GMFG GNA15 GNLY GPD1L GPHRA GPM6A GPR132 GPR160 GPR162 GPR176 GPR183 GPR68 GPR78 GPR84 GPRASP1 GPRC5B GPX2 GPX3 GRAMD1A GREM2 GRIN2A GRP GUCY1A1 GZMA GZMB GZMM HAPLN3 HAPSTR1 HAS2 HAS3 HAVCR2 HBA1 HBA2 HBB HCAR2 HCK HCLS1 HCST HEPHL1 HERC5 HERC6 HEXB HEXD HEY2 HGD HGF HGS HHEX HIC1 HIF3A HILPDA HK3 HLA-A HLA-DQA1 HLF HLX HMCN1 HMGA2 HMGCLL1 HOGA1 HOXB5 HPGD HR HRH2 HS3ST2 HS3ST3A1 HSD3B7 HSH2D HSPA12B HSPA6 HSPB8 HSPG2 HTRA1 HTRA3 HTRA4 HVCN1 ICAM5 IDO1 IER2 IFI44L IFNAR2 IFT20 IFT54 IGDCC4 IGF2 IGF2BP2 IGFBP3 IGFBP5 IGFBPL1 IKZF1 IKZF3 IL10RA IL10RB IL11 IL12RB1 IL12RB2 IL17RD IL18BP IL18RAP IL1A IL1B IL1R1 IL1R2 IL21R IL27 IL2RA IL2RB IL2RG IL32 IL4I1 IL4R IL7R INHBA INHBB INMT INPP5F INSYN2A IQGAP2 IQGAP3 IRAK3 IRF4 IRF8 IRX1 ISG15 ISLR2 ISM1 ISM2 ITGA4 ITGA5 ITGA9 ITGAD ITGAL ITGAM ITGAX ITGB2 ITGB3 ITGB6 ITK ITPKA ITPRIPL1 IVL JAK3 JAKMIP2 JAM2 JAML JCHAIN JPH1 JSRP1 KAT2B KATNAL2 KCNA3 KCNAB2 KCNE3 KCNJ14 KCNJ15 KCNJ5 KDR KERA KIAA1549L KIAA1755 KIF21B KIF26A KISS1 KIT KLC2 KLF12 KLF16 KLF4 KLF6 KLHDC7B KLHDC9 KLHL14 KLHL15 KLHL6 KLK1 KLK10 KLK5 KLK6 KLK7 KLRB1 KNOP1 KRT16 KRT17 KRT19 KRT222 KRT3 KRT4 KRT6A KRT6B KRT6C KRT7 KRT79 KYNU L1CAM L2HGDH LAG3 LAMC2 LAMP3 LAMP5 LANCL1 LAPTM5 LAT2 LBH LCA5 LCK LCN2 LCP1 LCP2 LCTL LDHAL6A LGALS1 LGALS2 LGI4 LGR4 LHFPL5 LIFR LIMD2 LIMK1 LIMS2 LIPN LIX1 LOXL2 LOXL3 LOXL4 LPA LPAR3 LPAR4 LPL LRATD1 LRATD2 LRG1 LRP4 LRRC25 LRRC32 LRRC36 LRRC41 LRRN1 LTBP2 LTF LY86 LY9 LY96 LYN LYVE1 M1AP MAB21L1 MAMDC2 MAML3 MAP3K3 MAPK12 MAPK4 MARCHF1 MARCKSL1 MARCO MATK MATN2 MATR3 MCOLN1 MCRS1 MEDAG MEF2C MEFV MELTF MESP1 MFAP5 MFNG MGARP MGLL MGME1 MICAL3 MILR1 MLIP MLYCD MMP1 MMP10 MMP12 MMP19 MMP2 MMP21 MMP25 MMP9 MOK MOXD1 MPEG1 MPPED1 MPPED2 MRC1 MRO MRPL32 MRPL33 MRPL39 MRPL46 MRPL49 MS4A14 MS4A4A MS4A6A MS4A7 MSC MSR1 MSX2 MT-CO2 MT1F MT1M MT2A MT3 MTCL2 MTUS2 MUC1 MUC15 MX1 MYADM MYBL2 MYCL MYL3 MYL9 MYLK MYO1F MYO1G MYO5C NABP1 NAMPT NANOS1 NAP1L2 NBEA NCF2 NCF4 NCKAP1L NCOR2 NDNF NDRG1 NEBL NEK6 NEMF NETO2 NEURL1 NEXN NFATC2 NFE2L3 NFKB2 NFKBID NFKBIZ NGFR NICOL1 NINJ1 NIPAL4 NKAIN2 NLRC4 NLRC5 NLRP12 NLRP3 NMU NOD2 NPIPB11 NPTX2 NQO1 NR1I3 NR3C2 NR4A3 NRARP NRCAM NRG2 NRG4 NRGN NRIP3 NRXN1 NSMCE1 NT5DC2 NT5M NTF3 NTM NTN4 NTNG2 NTRK2 NUDT21 NUDT6 NUP50 NUS1 NXPE1 OASL ODAPH OGDHL OGN OLAH OLFML1 OLFML3 OMD OPA3 OS9 OSM OTOP2 OTULINL OVOL2 P2RX1 P2RX4 P2RX7 P2RY1 P2RY10 P2RY6 P4HB PAIP1 PAMR1 PAQR3 PARVB PARVG PATL2 PCBP3 PCCA PCDH9 PCDHB13 PCGF1 PCK1 PCP4L1 PDCD4 PDCL3 PDE1B PDE2A PDE6G PDIK1L PDK1 PDLIM7 PDPN PDZK1IP1 PEAK3 PECAM1 PER3 PEX7 PGF PGGHG PHB1 PHF10 PHF24 PI3 PI4KA PIBF1 PIGR PIK3AP1 PIK3R5 PIK3R6 PILRA PIM2 PIP5K1B PIR PLA2G2F PLA2G4A PLA2G7 PLAUR PLCB2 PLCG2 PLCH1 PLEK PLEK2 PLEKHA6 PLEKHG1 PLEKHG2 PLEKHO1 PLIN2 PLK5 PLOD2 PLVAP PLXDC1 PMEPA1 PML POGLUT2 POLD4 POLN POSTN POU2AF1 POU2F2 POU5F2 PPARA PPARG PPARGC1B PPBP PPP6R1 PPTC7 PRAM1 PRDM1 PRDX2 PREX2 PRF1 PRKCB PRKCQ PRKRA PRMT3 PROSER2 PROZ PRR12 PRRT2 PRSS3 PRSS36 PSAT1 PSMA6 PSMD10 PSTPIP1 PTGDS PTGIS PTGS1 PTGS2 PTPN20 PTPN6 PTPN7 PTPRC PTPRD PTPRE PTPRZ1 PTX3 PVR PXDN PXN PYCR2 R3HDM4 RAB20 RAB24 RAB26 RAB31 RAB3B RAB40C RAB42 RAB6B RAC2 RAD21 RAF1 RAMP1 RAMP2 RAP1GAP RARRES1 RARRES2 RASAL3 RASGRF1 RASGRP1 RASSF4 RASSF6 RB1 RBM11 RCN3 RCSD1 RELB RENBP RETN RETREG1 RFK RFTN1 RFX8 RGS17 RGS4 RGS5 RGS9 RHCG RHOG RHOH RHOJ RIC8A RIN3 RITA1 RNASE1 RNASE6 RNASE7 RNF122 RNF175 RNF182 RNF24 RO60 RPAIN RPRML RRAD RRAS RSAD2 RSPH1 RSPO1 RTKN2 RUBCNL RUNX1 RUNX3 S100A12 S100A16 S100A2 S100A3 S100A7 S100A7A S100A8 S100A9 S100P S1PR4 SAA2 SAA4 SAC3D1 SAMD9L SAMHD1 SAMSN1 SAMTOR SASH3 SBDS SBSN SCD5 SCGB2A1 SCIMP SCIN SCML4 SCN11A SCN1B SCN9A SCNN1G SDHA SDK1 SDS SDSL SEC14L2 SEC16B SELPLG SEMA5A SEMA6A SEMA6B SEPTIN6 SERPINE1 SEZ6L2 SF3B4 SFRP2 SGIP1 SH2D2A SH2D5 SH3BGRL2 SH3GL3 SH3KBP1 SH3RF1 SHC1 SHISA2 SHISA9 SHISAL2B SIDT1 SIGLEC1 SIGLEC10 SIGLEC14 SIGLEC16 SIGLEC5 SIGLEC9 SIRPB1 SIT1 SLA SLAMF1 SLAMF7 SLAMF9 SLC11A1 SLC12A6 SLC13A4 SLC16A10 SLC16A12 SLC16A3 SLC17A7 SLC18A3 SLC1A1 SLC1A3 SLC22A17 SLC22A3 SLC25A37 SLC25A45 SLC26A4 SLC28A3 SLC2A3 SLC38A5 SLC39A8 SLC41A2 SLC43A2 SLC43A3 SLC49A3 SLC52A3 SLC60A1 SLC6A14 SLC6A15 SLC6A17 SLC6A20 SLC6A4 SLC7A2 SLC7A7 SLCO2B1 SLFN11 SLIT2 SLITRK4 SLPI SMIM26 SMOC2 SMOX SMTN SNX10 SNX20 SOAT2 SOD2 SORCS3 SOSTDC1 SOWAHA SOX15 SOX4 SP140 SP6 SPAG4 SPARCL1 SPATC1 SPI1 SPIB SPINK5 SPN SPOCD1 SPP1 SPRED3 SPRR1B SPRR2D SPRR2E SPRR3 SRGN SRL SRP9 SSTR2 ST6GAL2 ST6GALNAC3 ST6GALNAC6 ST8SIA4 STAC STC1 STC2 STEAP1 STEAP2 STEAP3 STK31 STK32A STK35 STRADA STX11 STXBP5L SULT1B1 SULT1E1 SULT4A1 SYBU SYCP3 SYNPR SYT13 SYTL4 SYTL5 TAC3 TAGLN TBC1D10C TBX1 TBX21 TBX3 TBXAS1 TCEA1 TCEAL2 TCERG1L TCFL5 TCN1 TESPA1 TFB2M TFCP2L1 TFEC TFR2 TGFB1 TGFB1I1 THEMIS2 THNSL1 THOC3 THSD4 THY1 TIGD1 TIMP1 TINAGL1 TIPE2 TLE5 TLR2 TLR4 TM4SF19 TMC8 TMEM100 TMEM106A TMEM119 TMEM132C TMEM158 TMEM176A TMEM176B TMEM190 TMEM236 TMEM44 TMEM54 TMEM64 TMEM91 TMIGD3 TMPRSS2 TNC TNFAIP3 TNFAIP6 TNFAIP8 TNFRSF10A TNFRSF12A TNFRSF13C TNFRSF18 TNFRSF1B TNFRSF21 TNFRSF4 TNFRSF9 TNFSF13B TNFSF14 TNFSF4 TNFSF9 TNIK TNIP3 TNNC1 TNNT1 TP53I11 TPM2 TPPP3 TREM1 TRIM36 TRIM71 TRMT112 TRPM2 TRPM3 TRPV2 TSHZ3 TSPAN11 TSPAN15 TSPAN33 TSPOAP1 TTC21A TTC9B TTR TTYH3 TUBA1A TUBB4B TYMP TYROBP U2AF1 UBR4 UCP2 UGT2A1 UNC13D UPB1 UPP1 VAV1 VCAM1 VCAN VEGFA VEGFD VENTX VGLL3 VGLL4 VNN1 VNN2 VSIG4 VWA2 WAS WDR74 WDR86 WFDC1 WFDC2 WFDC3 WNK4 WNT10A WNT16 YIPF2 YPEL1 ZAP70 ZBP1 ZBTB39 ZBTB46 ZBTB47 ZC3H12D ZCCHC3 ZEB2 ZFP36L2 ZFP92 ZNF140 ZNF181 ZNF469 ZNF483 ZNF567 ZNF619 ZNF624 ZNF646 ZNF683 ZNF701 ZNF772 ZNF776 ZNF90 ZNF99 ZNRF3

Column: Table_2.xlsx-Sheet1-ENSEMBL
Genes (1405): A1BG ABCA1 ABCC3 ABCD1 ABHD12B ABL2 ACAT1 ACE ACHE ACKR1 ACP5 ACSL5 ACTG2 ACTN1 ACVRL1 ADA ADA2 ADAM12 ADAM17 ADAM19 ADAM28 ADAM8 ADAM9 ADAMDEC1 ADAMTS2 ADAMTS4 ADAMTS5 ADAMTS6 ADAMTSL1 ADAMTSL4 ADAP2 ADGRE1 ADGRE2 ADGRE3 ADGRG2 ADGRG3 ADGRL3 ADH7 ADM ADORA3 ADRB2 AEBP1 AGT AIM2 AJAP1 AK5 AKNA AKR1C2 AKT1S1 ALDH1A1 ALDH3A1 ALOX5AP ALPK2 AMTN AMZ1 ANGPTL4 ANGPTL5 ANKK1 ANKRD1 ANKRD24 ANKRD65 ANPEP ANXA3 ANXA8 AOAH AOC1 AP4M1 APOBEC3D APOBR APOC1 APOE AQP1 AQP9 ARAP3 ARHGAP15 ARHGAP4 ARHGAP9 ARHGEF3 ARID3A ARL11 ARL6 ARMH1 ARPC1B ARRB2 ARRDC1 ARSJ ART5 ARV1 ASGR2 ASIC1 ASIP ASPHD1 ATF5 ATP10A ATP2A3 ATP5MK ATP8B3 ATP8B4 AXIN2 B3GNT7 BANK1 BASP1 BATF BAX BCAT1 BCL2 BCL2A1 BCL2L13 BEND5 BEX2 BFSP1 BGN BHLHE41 BIN2 BIRC3 BLM BMAL2 BMP2 BRSK1 BRSK2 BST2 BTBD10 BTK C10orf105 C16orf54 C17orf114 C1QA C1QB C1QBP C1QC C1QTNF1 C1QTNF6 C1QTNF7 C1orf105 C1orf162 C1orf53 C21orf58 C2orf15 C3 C3AR1 C5AR1 C5AR2 C6orf62 CA2 CA3 CA6 CABP1 CACNA1G CACNA2D3 CACNG4 CADM3 CALHM6 CALML6 CALR CAMK2N2 CAPN14 CARD16 CASP14 CASR CASS4 CBLN3 CBX7 CCDC102B CCDC142 CCDC170 CCDC18 CCDC188 CCDC200 CCDC22 CCDC69 CCDC71L CCDC80 CCDC88B CCDC88C CCL13 CCL20 CCL22 CCL7 CCN4 CCN5 CCND2 CCNF CCNJL CCR1 CCR4 CCR7 CCRL2 CD14 CD163 CD164L2 CD180 CD1A CD1D CD2 CD209 CD22 CD226 CD244 CD274 CD300A CD300C CD300E CD300LB CD300LF CD33 CD34 CD38 CD3D CD3E CD3G CD4 CD48 CD5 CD52 CD53 CD6 CD69 CD7 CD74 CD79A CD79B CD84 CD86 CD8A CD93 CD96 CDA CDH2 CDH5 CDH6 CDK5RAP3 CEACAM19 CELF4 CENPC CERCAM CFAP69 CH25H CHAC1 CHAC2 CHCHD4 CHD5 CHI3L1 CHI3L2 CHIC1 CHIT1 CHMP5 CHP2 CHST1 CIART CIITA CIMAP1B CIROZ CLC CLCA4 CLCN2 CLDN14 CLDN16 CLDN3 CLDND2 CLEC10A CLEC17A CLEC4A CLEC4D CLEC4E CLEC5A CLIC6 CLMP CMKLR1 CMTM3 CNN1 CNR1 CNTN1 CNTN2 CNTN4 CNTNAP1 COG2 COL10A1 COL11A1 COL14A1 COL15A1 COL1A1 COL22A1 COL27A1 COL28A1 COL3A1 COL4A1 COL4A2 COL5A1 COL9A2 COLEC10 COLGALT1 COLGALT2 CORO6 CP CPA6 CPAMD8 CPE CPNE5 CPXM1 CR1 CRABP1 CRABP2 CREB5 CRISPLD2 CRLF1 CRTAC1 CRYBB3 CSF1 CSF1R CSF2RB CSF3 CSF3R CSMD1 CSPG4 CSRP2 CST6 CST7 CTF1 CTH CTHRC1 CTSA CTSH CTSV CTSZ CTXN1 CWH43 CXCL1 CXCL10 CXCL12 CXCL13 CXCL17 CXCL2 CXCL3 CXCL5 CXCL6 CXCL8 CXCL9 CXCR1 CXCR2 CXCR3 CXCR4 CYBA CYBB CYBRD1 CYP19A1 CYP1B1 CYP26A1 CYP2U1 CYP4F3 CYS1 CYTH4 CYTIP CYTL1 DAPL1 DCAF1 DCBLD1 DCDC1 DCHS1 DCSTAMP DCT DDX60L DENND1C DENND3 DEPP1 DGAT2 DGKB DHRS7 DHX36 DKK2 DLEU7 DLGAP3 DLX3 DMKN DNAH5 DNAJC2 DNAJC6 DNAJC7 DNASE1L1 DOCK2 DOCK8 DOK2 DOK3 DOP1A DPP4 DPYSL4 DRAM1 DRC11 DTNA DUSP2 DUSP4 E2F3 E2F8 EBF1 EBI3 ECRG4 EEF1A2 EFCC1 EFHD1 EFNB2 EGF EGFL6 EGFL7 EGR3 EHD2 EIF4EBP1 ELMO1 ELN EMILIN2 ENG ENO2 EOMES EPB41L3 EPB41L4B EPHB2 EPHX1 EPHX3 EPSTI1 ERAL1 ERBB2 ERICH5 ERMN ERO1A ESM1 ETNPPL EVI2A EVI2B EXOC3L2 EXOC3L4 F2RL2 FA2H FABP3 FAM124A FAM131B FAM78A FBLN1 FBN1 FBP1 FBXL16 FCER1G FCGR2A FCGR2B FCGR3A FCGR3B FCMR FCN1 FERMT3 FES FFAR2 FGD2 FGD3 FGD5 FGF10 FGFR2 FGL2 FGR FHAD1 FIBCD1 FKBP11 FKBP8 FLNA FLNC FLT3LG FLVCR2 FMC1 FMNL1 FMNL3 FMO2 FN1 FNDC1 FOLR2 FOSL1 FOXC2 FOXL1 FOXP2 FOXQ1 FPGT-TNNI3K FPR1 FPR2 FPR3 FREM1 FSCN1 FSD1 FSIP1 FST FSTL3 FUOM FUT6 FUT7 FXYD3 FXYD6 FYB1 FYN FZD10 FZD8 G0S2 GAB3 GABPA GABRA4 GABRE GAL3ST1 GALK1 GALNT15 GALNT17 GATA3 GBP1 GBP2 GBP4 GBP5 GBP6 GCH1 GCNT1 GDA GDF5 GDPD2 GFPT2 GFRAL GIMAP1 GIMAP6 GIMAP7 GIMAP8 GJB6 GJC1 GK GLIPR1 GLIPR2 GLT1D1 GMFG GNA15 GNLY GPD1L GPHRA GPM6A GPR132 GPR160 GPR162 GPR176 GPR183 GPR68 GPR78 GPR84 GPRASP1 GPRC5B GPX2 GPX3 GRAMD1A GREM2 GRIN2A GRP GUCY1A1 GZMA GZMB GZMM H4C16 HAPLN3 HAPSTR1 HAS2 HAS3 HAVCR2 HBA1 HBA2 HBB HCAR2 HCK HCLS1 HCST HEPHL1 HERC5 HERC6 HEXB HEXD HEY2 HGD HGF HGS HHEX HIC1 HIF3A HILPDA HK3 HLA-A HLA-DQA1 HLF HLX HMCN1 HMGA2 HMGCLL1 HOGA1 HOXB5 HPGD HR HRH2 HS3ST2 HS3ST3A1 HSD3B7 HSH2D HSPA12B HSPA6 HSPB8 HSPG2 HTRA1 HTRA3 HTRA4 HVCN1 ICAM5 IDO1 IER2 IFI44L IFNAR2 IFT20 IFT54 IGDCC4 IGF2 IGF2BP2 IGFBP3 IGFBP5 IGFBPL1 IKZF1 IKZF3 IL10RA IL10RB IL11 IL12RB1 IL12RB2 IL17RD IL18BP IL18RAP IL1A IL1B IL1R1 IL1R2 IL21R IL27 IL2RA IL2RB IL2RG IL32 IL4I1 IL4R IL7R INHBA INHBB INMT INPP5F INSYN2A IQGAP2 IQGAP3 IRAK3 IRF4 IRF8 IRX1 ISG15 ISLR2 ISM1 ISM2 ITGA4 ITGA5 ITGA9 ITGAD ITGAL ITGAM ITGAX ITGB2 ITGB3 ITGB6 ITK ITPKA ITPRIPL1 IVL JAK3 JAKMIP2 JAM2 JAML JCHAIN JPH1 JSRP1 KAT2B KATNAL2 KCNA3 KCNAB2 KCNE3 KCNJ14 KCNJ15 KCNJ5 KDR KERA KIAA1549L KIAA1755 KIF21B KIF26A KISS1 KIT KLC2 KLF12 KLF16 KLF4 KLF6 KLHDC7B KLHDC9 KLHL14 KLHL15 KLHL6 KLK1 KLK10 KLK5 KLK6 KLK7 KLRB1 KNOP1 KRT16 KRT17 KRT19 KRT222 KRT3 KRT4 KRT6A KRT6B KRT6C KRT7 KRT79 KYNU L1CAM L2HGDH LAG3 LAMC2 LAMP3 LAMP5 LANCL1 LAPTM5 LAT2 LBH LCA5 LCK LCN2 LCP1 LCP2 LCTL LDHAL6A LGALS1 LGALS2 LGI4 LGR4 LHFPL5 LIFR LIMD2 LIMK1 LIMS2 LIPN LIX1 LOXL2 LOXL3 LOXL4 LPA LPAR3 LPAR4 LPL LRATD1 LRATD2 LRG1 LRP4 LRRC25 LRRC32 LRRC36 LRRC41 LRRN1 LTBP2 LTF LY86 LY9 LY96 LYN LYVE1 M1AP MAB21L1 MAMDC2 MAML3 MAP3K3 MAPK12 MAPK4 MARCHF1 MARCKSL1 MARCO MATK MATN2 MCOLN1 MCRS1 MEDAG MEF2C MEFV MELTF MESP1 MFAP5 MFNG MGARP MGLL MGME1 MICAL3 MILR1 MLIP MLYCD MMP1 MMP10 MMP12 MMP19 MMP2 MMP21 MMP25 MMP9 MOK MOXD1 MPEG1 MPPED1 MPPED2 MRC1 MRO MRPL32 MRPL33 MRPL39 MRPL46 MRPL49 MS4A14 MS4A4A MS4A6A MS4A7 MSC MSR1 MSX2 MT1F MT1M MT2A MT3 MTCL2 MTUS2 MUC1 MUC15 MX1 MYADM MYBL2 MYCL MYL3 MYL9 MYLK MYO1F MYO1G MYO5C NABP1 NAMPT NANOS1 NAP1L2 NBEA NCF2 NCF4 NCKAP1L NDNF NDRG1 NEBL NEK6 NEMF NETO2 NEURL1 NEXN NFATC2 NFE2L3 NFKB2 NFKBID NFKBIZ NGFR NICOL1 NINJ1 NIPAL4 NKAIN2 NLRC4 NLRC5 NLRP12 NLRP3 NMU NOD2 NPIPB11 NPTX2 NQO1 NR1I3 NR3C2 NR4A3 NRARP NRCAM NRG2 NRG4 NRGN NRIP3 NRXN1 NSMCE1 NT5DC2 NT5M NTF3 NTM NTN4 NTNG2 NTRK2 NUDT21 NUDT6 NUP50 NUS1 NXPE1 OASL ODAPH OGDHL OGN OLAH OLFML1 OLFML3 OMD OPA3 OS9 OSM OTOP2 OTULINL OVOL2 P2RX1 P2RX4 P2RX7 P2RY1 P2RY10 P2RY6 P4HB PAIP1 PAMR1 PAQR3 PARVB PARVG PATL2 PCBP3 PCCA PCDH9 PCDHB13 PCGF1 PCK1 PCP4L1 PDCD4 PDCL3 PDE1B PDE2A PDE6G PDIK1L PDK1 PDLIM7 PDPN PDZK1IP1 PEAK3 PECAM1 PER3 PEX7 PGF PGGHG PHB1 PHF10 PHF24 PI3 PI4KA PIBF1 PIGR PIK3AP1 PIK3R5 PIK3R6 PILRA PIM2 PIP5K1B PIR PLA2G2F PLA2G4A PLA2G7 PLAUR PLCB2 PLCG2 PLCH1 PLEK PLEK2 PLEKHA6 PLEKHG1 PLEKHG2 PLEKHO1 PLIN2 PLK5 PLOD2 PLVAP PLXDC1 PMEPA1 PML POGLUT2 POLD4 POLN POSTN POU2AF1 POU2F2 POU5F2 PPARA PPARG PPARGC1B PPBP PPP6R1 PPTC7 PRAM1 PRDM1 PRDX2 PREX2 PRF1 PRKCB PRKCQ PRKRA PRMT3 PROSER2 PROZ PRR12 PRRT2 PRSS3 PRSS36 PSAT1 PSMA6 PSMD10 PSTPIP1 PTGDS PTGIS PTGS1 PTGS2 PTPN20 PTPN6 PTPN7 PTPRC PTPRD PTPRE PTPRZ1 PTX3 PVR PXDN PXN PYCR2 R3HDM4 RAB20 RAB24 RAB26 RAB31 RAB3B RAB40C RAB42 RAB6B RAC2 RAD21 RAF1 RAMP1 RAMP2 RAP1GAP RARRES1 RARRES2 RASAL3 RASGRF1 RASGRP1 RASSF4 RASSF6 RB1 RBM11 RCN3 RCSD1 RELB RENBP RETN RETREG1 RFK RFTN1 RFX8 RGS17 RGS4 RGS5 RGS9 RHCG RHOG RHOH RHOJ RIC8A RIN3 RITA1 RNASE1 RNASE6 RNASE7 RNF122 RNF175 RNF182 RNF24 RO60 RPAIN RPRML RRAD RRAS RSAD2 RSPH1 RSPO1 RTKN2 RUBCNL RUNX1 RUNX3 S100A12 S100A16 S100A2 S100A3 S100A7 S100A7A S100A8 S100A9 S100P S1PR4 SAA2 SAA4 SAC3D1 SAMD9L SAMHD1 SAMSN1 SAMTOR SASH3 SBDS SBSN SCD5 SCGB2A1 SCIMP SCIN SCML4 SCN11A SCN1B SCN9A SCNN1G SDHA SDK1 SDS SDSL SEC14L2 SEC16B SELPLG SEMA5A SEMA6A SEMA6B SEPTIN6 SERPINE1 SEZ6L2 SF3B4 SFRP2 SGIP1 SH2D2A SH2D5 SH3BGRL2 SH3GL3 SH3KBP1 SH3RF1 SHC1 SHISA2 SHISA9 SHISAL2B SIDT1 SIGLEC1 SIGLEC10 SIGLEC14 SIGLEC16 SIGLEC5 SIGLEC9 SIRPB1 SIT1 SLA SLAMF1 SLAMF7 SLAMF9 SLC11A1 SLC12A6 SLC13A4 SLC16A10 SLC16A12 SLC16A3 SLC17A7 SLC18A3 SLC1A1 SLC1A3 SLC22A17 SLC22A3 SLC25A37 SLC25A45 SLC26A4 SLC28A3 SLC2A3 SLC38A5 SLC39A8 SLC41A2 SLC43A2 SLC43A3 SLC49A3 SLC52A3 SLC60A1 SLC6A14 SLC6A15 SLC6A17 SLC6A20 SLC6A4 SLC7A2 SLC7A7 SLCO2B1 SLFN11 SLIT2 SLITRK4 SLPI SMIM26 SMOC2 SMOX SMTN SNX10 SNX20 SOAT2 SOD2 SORCS3 SOSTDC1 SOWAHA SOX15 SOX4 SP140 SP6 SPAG4 SPARCL1 SPATC1 SPI1 SPIB SPINK5 SPN SPOCD1 SPP1 SPRED3 SPRR1B SPRR2D SPRR2E SPRR3 SRGN SRL SRP9 SSTR2 ST6GAL2 ST6GALNAC3 ST8SIA4 STAC STC1 STC2 STEAP1 STEAP2 STEAP3 STK31 STK32A STK35 STRADA STX11 STXBP5L SULT1B1 SULT1E1 SULT4A1 SYBU SYCP3 SYNPR SYT13 SYTL4 SYTL5 TAC3 TAGLN TBC1D10C TBX1 TBX21 TBX3 TBXAS1 TCEA1 TCEAL2 TCERG1L TCFL5 TCN1 TESPA1 TFB2M TFCP2L1 TFEC TFR2 TGFB1 TGFB1I1 THEMIS2 THNSL1 THOC3 THSD4 THY1 TIGD1 TIMP1 TINAGL1 TIPE2 TLE5 TLR2 TLR4 TM4SF19 TMC8 TMEM100 TMEM106A TMEM119 TMEM132C TMEM158 TMEM176A TMEM176B TMEM190 TMEM236 TMEM44 TMEM54 TMEM64 TMEM91 TMIGD3 TMPRSS2 TNC TNFAIP3 TNFAIP6 TNFAIP8 TNFRSF10A TNFRSF12A TNFRSF13C TNFRSF18 TNFRSF1B TNFRSF21 TNFRSF4 TNFRSF9 TNFSF13B TNFSF14 TNFSF4 TNFSF9 TNIK TNIP3 TNNC1 TNNT1 TP53I11 TPM2 TPPP3 TREM1 TRIM36 TRIM71 TRMT112 TRPM2 TRPM3 TRPV2 TSHZ3 TSPAN11 TSPAN15 TSPAN33 TSPOAP1 TTC21A TTC9B TTR TTYH3 TUBA1A TUBB4B TYMP TYROBP U2AF1 UBR4 UCP2 UGT2A1 UNC13D UPB1 UPP1 VAV1 VCAM1 VCAN VEGFA VEGFD VENTX VGLL3 VGLL4 VNN1 VNN2 VSIG4 VWA2 WAS WDR74 WDR86 WFDC1 WFDC2 WFDC3 WNK4 WNT10A WNT16 YIPF2 YPEL1 ZAP70 ZBP1 ZBTB39 ZBTB46 ZBTB47 ZC3H12D ZCCHC3 ZEB2 ZFP36L2 ZFP92 ZNF140 ZNF181 ZNF469 ZNF483 ZNF567 ZNF619 ZNF624 ZNF646 ZNF683 ZNF701 ZNF772 ZNF776 ZNF90 ZNF99 ZNRF3

Column: Table_3.xlsx-viral_keratitis-Symbol
Genes (155): A1BG ACHE AEBP1 AKNA AP4M1 ATP10A BANK1 BCL2 BGN BRSK1 C1QTNF6 C21orf58 CALHM6 CALML6 CCDC142 CCDC18 CCN5 CCR7 CD1A CD226 CD244 CD3D CD3E CD6 CD7 CD79A CD79B CD8A CIROZ CLCN2 CLDN14 CLDND2 CLEC10A CNR1 COG2 COL11A1 COL14A1 COL15A1 COLEC10 CORO6 CPA6 CRABP1 CRYBB3 CSMD1 CXCL13 CXCL9 CXCR3 DHRS7 DHX36 DNAJC2 ELMO1 EOMES EXOC3L4 F2RL2 FGL2 FHAD1 FLT3LG FMO2 FPGT-TNNI3K FYN GALNT15 GCNT1 GIMAP1 GPR183 GUCY1A1 GZMA HEXD HHEX HIF3A HLA-DQA1 HMCN1 HSPG2 HVCN1 IGF2 IGFBP5 IKZF3 IL2RB INHBB INSYN2A IQGAP2 IRF8 ITGA4 ITPRIPL1 JCHAIN JSRP1 KCNA3 KCNJ14 KIAA1755 KLC2 KLRB1 KNOP1 LAMP5 LDHAL6A LGALS2 LHFPL5 LIMS2 LPAR4 LRRC32 LY9 M1AP MATR3 MFAP5 MMP2 MMP21 MRPL46 MYLK NFATC2 NFE2L3 NKAIN2 NLRC5 NUDT6 NUP50 NXPE1 P2RX7 P2RY10 PIM2 PLCB2 PLVAP POU2AF1 PRDM1 PROZ PSMA6 RAMP2 RUNX3 SCN9A SDK1 SEPTIN6 SGIP1 SIDT1 SIT1 SLAMF7 SLC25A45 SMOC2 SPIB SRL SULT4A1 TBX21 TESPA1 TIGD1 TMEM119 TNFRSF13C TNFRSF18 TNFSF13B TNFSF4 TNNT1 TSPAN11 TSPAN33 UCP2 UGT2A1 VCAM1 WDR74 WNT16 ZAP70 ZNF140 ZNF683

Column: Table_3.xlsx-bacterial_and_fungal_keratitis-Symbol
Genes (500): ABCA1 ABCC3 ABCD1 ABHD12B ABL2 ACSL5 ACTG2 ACTN1 ADAM8 ADAM9 ADAMTS4 ADAMTS6 ADAMTSL1 ADAMTSL4 ADGRE1 ADGRE3 ADGRG3 ADGRL3 ADM ADORA3 AK5 AKT1S1 ALOX5AP AMTN AMZ1 ANGPTL4 ANKRD1 ANKRD24 ANKRD65 ANPEP ANXA3 AOC1 APOBR APOE ARAP3 ARHGAP9 ARID3A ARL11 ARMH1 ARRB2 ARSJ ASGR2 ASIC1 ASPHD1 ATF5 ATP8B3 ATP8B4 BASP1 BAX BCL2A1 BIRC3 BLM BMAL2 BRSK2 C17orf114 C5AR1 C6orf62 CABP1 CACNA1G CADM3 CAMK2N2 CARD16 CASP14 CCDC188 CCDC71L CCDC88B CCL20 CCL7 CCNF CCNJL CD164L2 CD1D CD22 CD300A CD300E CD300LB CD53 CDH2 CDH6 CDK5RAP3 CEACAM19 CELF4 CERCAM CFAP69 CH25H CHAC1 CHI3L1 CHI3L2 CLEC17A CLEC4D CLEC4E CLEC5A CLMP CMTM3 CNN1 CNTN2 CNTNAP1 COLGALT1 CP CREB5 CSF1 CSF3 CSF3R CSPG4 CST6 CTSA CTSH CTSZ CTXN1 CWH43 CXCL1 CXCL2 CXCL3 CXCL6 CXCL8 CXCR1 CXCR2 CXCR4 CYBA CYP19A1 CYP4F3 DCBLD1 DCHS1 DCSTAMP DCT DDX60L DENND3 DEPP1 DLEU7 DLGAP3 DMKN DNAH5 DNASE1L1 DOCK8 DPYSL4 DRAM1 DRC11 DUSP4 E2F3 EEF1A2 EFNB2 EGFL7 EGR3 EHD2 EIF4EBP1 EMILIN2 ENG ENO2 EPB41L3 EPHB2 EPHX3 ERMN ERO1A ESM1 EVI2A FAM124A FAM131B FCGR2A FCGR2B FCGR3B FFAR2 FGD3 FGD5 FLNA FLVCR2 FMNL1 FMNL3 FN1 FOSL1 FPR1 FPR2 FSCN1 FSD1 FST FSTL3 FUOM FUT6 FXYD3 G0S2 GABRE GAL3ST1 GALK1 GBP6 GDF5 GFPT2 GK GLIPR1 GLIPR2 GLT1D1 GNA15 GPR132 GPR176 GPR78 GPR84 GRAMD1A HAS2 HAS3 HBA1 HBA2 HBB HEPHL1 HERC5 HERC6 HEY2 HGS HIC1 HILPDA HLX HMGA2 HRH2 HSD3B7 HSPB8 HTRA4 ICAM5 IFNAR2 IGF2BP2 IGFBP3 IL10RB IL11 IL18BP IL18RAP IL1A IL1B IL1R1 IL1R2 IL2RG IL32 IL4R IQGAP3 IRAK3 ISLR2 ISM2 ITGA9 ITGB3 ITGB6 ITPKA IVL JAM2 KCNJ15 KIAA1549L KISS1 KLF6 KLK1 KLK10 KLK6 KLK7 KRT16 KRT17 KRT19 KRT6A KRT6B KRT6C KRT7 KRT79 L1CAM LAMC2 LAT2 LBH LCN2 LGALS1 LGI4 LIMK1 LIPN LOXL2 LOXL4 LPL LRG1 LRRC25 LTBP2 LTF LY96 LYN LYVE1 MARCKSL1 MARCO MCOLN1 MELTF MESP1 MGLL MICAL3 MMP10 MMP12 MMP19 MOK MS4A14 MT1F MT2A MT3 MUC1 MX1 MYADM MYBL2 MYL3 MYL9 NABP1 NAMPT NCF2 NDRG1 NEK6 NETO2 NEURL1 NFKB2 NFKBID NFKBIZ NICOL1 NINJ1 NIPAL4 NLRP12 NLRP3 NOD2 NPTX2 NR1I3 NRCAM NRIP3 NRXN1 NSMCE1 OASL OLAH OPA3 OS9 OSM P2RX1 P2RX4 P2RY1 P2RY6 P4HB PARVB PCBP3 PCDH9 PDE2A PDK1 PDPN PDZK1IP1 PEAK3 PGF PGGHG PHF24 PI3 PIGR PIK3AP1 PIK3R6 PLA2G7 PLAUR PLEK2 PLIN2 PLOD2 PML POLD4 PPARA PPARG PPBP PPP6R1 PRAM1 PRKCQ PRR12 PRSS3 PRSS36 PTGS2 PTPN6 PTPRE PTPRZ1 PTX3 PVR R3HDM4 RAB20 RAB24 RAB31 RAB3B RAMP1 RCN3 RELB RETN RGS17 RGS4 RHCG RHOG RNASE7 RNF122 RNF24 RRAD RRAS RSPO1 RTKN2 RUBCNL RUNX1 S100A12 S100A16 S100A2 S100A3 S100A7 S100A7A S100A8 S100A9 S100P SAA2 SAA4 SAMD9L SBSN SCN11A SDSL SEC14L2 SEMA6B SEZ6L2 SH2D2A SH2D5 SHC1 SHISA2 SHISAL2B SIGLEC10 SIGLEC16 SIGLEC5 SLAMF9 SLC12A6 SLC13A4 SLC16A10 SLC16A3 SLC17A7 SLC18A3 SLC1A1 SLC22A3 SLC25A37 SLC28A3 SLC2A3 SLC39A8 SLC41A2 SLC43A3 SLC49A3 SLC6A14 SLC7A2 SLC7A7 SLPI SOD2 SP6 SPAG4 SPATC1 SPINK5 SPOCD1 SPP1 SPRED3 SPRR1B SPRR2D SPRR2E SPRR3 STAC STC1 STC2 STEAP2 STEAP3 SULT1B1 SULT1E1 SYTL4 SYTL5 TAGLN TBX3 TCN1 TFCP2L1 TFR2 TGFB1I1 THEMIS2 TIMP1 TINAGL1 TLR2 TM4SF19 TMEM190 TMEM236 TMEM44 TMEM91 TMPRSS2 TNFAIP3 TNFAIP8 TNFRSF12A TNFRSF1B TNFRSF21 TNFSF9 TNIP3 TPM2 TPPP3 TREM1 TSHZ3 TTC21A TTC9B TTYH3 TUBA1A UNC13D UPB1 UPP1 VEGFA VGLL3 VGLL4 VWA2 WFDC2 WFDC3 WNK4 ZBTB46 ZBTB47 ZEB2 ZFP92 ZNF469 ZNF90 ZNF99
